Paper: PMC5855686
Gene lists read by software from the paper's tables and supplementary files (Rummagene). Names were converted to human gene symbols, whatever the organism studied; row order is not kept.

Column: ijms-19-00464.nxml--Protein_Human
Caption: and interleukin-37 (IL-37) expression was suppressed in comparison with the control cells (Figure 1B, **Table 2**)  Proteins with most profound differential expression in hTCEpi cells after treatment with stromal fibroblasts conditioned media (SFCM)IL-8ITGB1PD1L1PECA1IL-15BDNFICAM1CD8ACD44NTF4CD53CD98IL-37
Genes (10): IL37 BDNF NTF4 CD53 ICAM1 CD44 PECAM1 CD8A ITGB1 IL15
